Paper: PMC5935738 (part 1 of 7)
Gene lists read by software from the paper's tables and supplementary files (Rummagene). Names were converted to human gene symbols, whatever the organism studied; row order is not kept.

Column: 41598_2018_25451_MOESM3_ESM.xlsx-Stemness_TFs_-_ChEA-Unnamed_8
Caption: Supplement Table S5
Genes (6): ELAVL2, BCL11A, STYX, CELF1, KMT2C, KMT2A

Column: 41598_2018_25451_MOESM3_ESM.xlsx-Regulator_binding-Table_S5_d_Regulator_binding_sites_in_OIP5-AS1_gene
Caption: Supplement Table S5
Genes (58): BARHL1, KLF4, GATA2, NFE2, TBP, ATF3, UBTF, ERG, NANOG, FOXA1, KLF9, TEAD4, EGR1, TCF4, MAX, SREBF2, NKX2-1, LEF1, ATF2, HOXC6, USF1, GMEB2, ZFP42, E2F1, RARG, ID1, TP53, SP1, MYC, CREB1, GMEB1, MZF1, TEAD1, SP4, NFIC, ELF1, E2F4, YY1, KDM5A, AR, RCOR1, E2F6, STAT4, FOXA2, HOXC9, ETS1, KLF5, SP2, ARNT, EBF1, EGR2, USF2, RFX1, GATA3, MYBL2, ELK1, IRF1, TFEB

Column: 41598_2018_25451_MOESM2_ESM.xlsx-Sheet1-Unnamed_1
Caption: Supplement Table S3
Genes (1565): MMP15, SCARA3, B3GAT2, CSNK1A1, FAM91A1, PNRC2, PAFAH1B1, RTKN, TP53INP1, DCAF8, SREK1IP1, IPO5, HSPA14, PPP3CA, PALS1, SMARCA4, TBL1XR1, TERF2IP, MTMR6, STXBP5, RALB, SLC38A1, SNN, NSD1, NPEPL1, PTPN11, RCC2, ADPRH, BRPF1, CPA3, AMPD3, PIGA, TRAM1, LIPT2, MAMDC2, PPP2R5E, CEP63, VGLL4, HHEX, SDC1, ATXN1, METTL8, GDI2, TAF5L, CHMP4B, MIF4GD, C12orf75, MAP3K9, H2AC4, RAB31, TAF4, ADNP2, ADAMTS5, LAMA4, STIM2, PPM1L, SLC16A10, PARVA, ELK3, ARL8B, SEC24C, DENND4C, MBOAT2, CPNE8, RAP1A, HAS3, PPP1R13L, CSTF2T, FBXL19, TNPO1, C8orf34, EOGT, SC5D, NCOA1, STARD13, AKAP7, TUBGCP3, ZC3H14, C5orf24, SMOC1, FSTL5, FOXF1, ITPRID2, EIF4H, ABCA1, NHS, SRPK2, KALRN, SESTD1, AACS, IGFBP5, PLIN2, SRSF2, RUBCN, PPARGC1B, LZTFL1, CAST, IKBIP, VPS45, PPP1R12A, PARP1, BRWD3, FAM234A, SLC71A2, CAAP1, MAT2A, KLF5, ULK3, KPNB1, SEL1L3, DIPK1B, SSR1, VAV2, TMEM183A, ACVR2B, HPRT1, UBR3, SYNCRIP, CUL5, TRIM8, RABGAP1, EMC1, OBI1, FASTKD4, KMT2E, CRTC3, TBC1D10B, CBLL1, SNIP1, MTF1, ATP6AP2, FOXN2, ABL1, MTMR12, ATP2A2, UBE4B, AK2, RORA, ZBTB18, HMCES, SELPLG, IL6ST, CASP8, SNPH, SZRD1, LAPTM4A, SYNJ2, UBA3, ACP2, PGRMC1, KCNN2, GPCPD1, COA5, DAZAP2, BCL6, TLX1, CKS1B, MED12L, EYA4, PRCP, TGFA, IFRD1, LDLR, SLC39A13, CBFB, SBF2, HERPUD1, KLF4, GOLM1, GZF1, AMER1, USP28, COX5B, NAA30, PPP2R5C, HOXA13, BTAF1, UBE3A, HBS1L, ARF1, WASHC2C, LCOR, XXYLT1, VPS13A, FBXL16, DPPA4, MECP2, UQCRQ, ENPP5, UXS1, EPB41L5, RBAK, C12orf76, UBXN1, PIK3AP1, ZSWIM6, PKM, CAND1, CDC42BPB, RAB39B, PPP1R10, CENPQ, UBE2D1, BBS7, BLOC1S4, COL7A1, LRFN1, ZCCHC8, SLC39A9, DEK, NIN, HSD17B11, RTCA, WNT10B, PHF8, GRSF1, UBE2K, VMP1, UBFD1, SRSF1, SIRT7, KIAA1217, HCFC2, TMEM123, LTN1, USP33, SRF, MTSS2, LRP12, CD58, PSD3, NIPA2, CUX1, HMGA2, MAP4K4, BIRC6, USP3, ARID1B, TIMMDC1, SPRY2, HEY2, FNBP4, PCDH10, CDON, PRR11, WTAP, ZEB2, HECA, ASPH, ZC3H12A, PRICKLE2, ATG14, TGOLN2, BDP1, BMF, ITGA11, ZNF92, SMARCA2, HTT, TET2, GSPT1, SREBF2, PDLIM1, PRNP, ORMDL1, RUNX2, SUPT20H, QDPR, BASP1, PRR5L, TBP, CHIC1, TASP1, NPTX1, ANP32E, TNFRSF1B, PFKM, FGF2, MIGA2, SMS, FAM89A, NPC1, SLC71A1, TNPO3, CR2, NOL4, PTPRM, EFNB2, HPS5, ZNF317, BCL7A, SELENOT, MVB12B, BTBD7, JAK1, KLF7, PPP1CB, PFN2, BCL11A, FZD5, B4GALT6, KIF13A, SLC25A44, ELP2, MDM4, DUSP1, ASAP1, PLCL2, LTBP1, ADRB1, IRF4, SFRP2, TUBG1, TMED3, PSMD1, TSPAN12, ACSL4, RMDN1, RAB34, NR3C2, TXNRD1, TSLIG3A, ARL4A, RAI14, ROBO1, TMED5, SWAP70, ARMCX6, CNOT7, BAZ2A, CAMKK1, MATN3, CANX, STXBP1, GPATCH8, KIAA0232, WDR45B, ACTG1, DARS1, TOR1AIP1, RELCH, TRAK2, ARHGAP12, EPAS1, MRPL28, PIK3CA, SNX27, DENND6A, ETHE1, MRTFA, PPME1, DHX58, E2F3, SMPD1, TACC2, KANSL1, SCAF11, FBXO30, TJP2, PRKAA1, MGLL, LRP8, PPP2R1B, RAB11FIP1, GLIPR2, PPP2R2A, TAGLN2, ETV5, BRK1, ELAPOR2, SLF2, TMEM219, ZBTB7A, EDNRA, KLC2, MAP2K1, F3, IRF2BPL, PDE7A, PTPN12, MTR, CBY1, SEC23B, TAF4B, ERBIN, RAPGEF4, SPATA2, ZC3H12C, RFX7, SCML2, SYNJ1, CDS1, MANF, FBN1, LEPROTL1, ELOVL5, HES1, CACNB2, KAT6A, SMARCD1, MTCL1, PTPRG, PTPN9, NABP1, SLC7A5, IKZF4, NOLC1, AP4E1, SACS, MDFIC, SOS2, DAD1, PNPLA6, SYT4, NDST1, EPB41L3, ACER2, ABHD3, SPIRE2, URB2, TMEM128, HLA-G, ABCB7, FDFT1, UROD, CDK5R1, GATAD2B, OTULINL, PDE3A, RAB10, ANKRD26, GPI, SLC1A5, ING3, LENG8, CDC42SE2, NMT1, ADRA2A, ESCO2, AGO4, PKD2, TCF4, ATP11A, CEBPB, CAMK2N1, CAP1, ACOT8, BAHCC1, PTGES3, TSC22D3, SFMBT1, DLL1, PHF3, METTL13, ZNF264, MACROH2A1, USF1, NLK, DIAPH3, NCDN, MNT, RHOBTB1, CCT2, RGL1, NKTR, ZBED4, JDP2, PPP3R1, ARHGAP11B, SEMA4B, EPC2, VCPIP1, OSBPL11, LIG4, MEX3C, CD276, TSPAN3, ISY1, ABRAXAS2, ITPR1, NOP56, ZNF680, RAB1B, PLXNB3, AKAP11, GFM2, SLF1, ATRNL1, NCKAP5, FRY, TTC4, FMNL3, PPP1R9A, ARID3A, ZNF462, SLC12A7, ARL5A, EMP1, HIF1A, RAB5A, MACIR, GLG1, PMS1, PIK3R3, LATS1, NUDT8, UQCC4, NRSN2, TOMM5, SOCS3, RCOR3, MATR3, BEX3, MTRF1L, NMI, SOX4, RNF44, ZNF704, TSHZ1, TIMM17A, FBXO28, MRPL9, TLCD5, ZDHHC6, TSPYL1, MYBL1, MCM3AP, RTL6, AKTIP, NT5E, BCCIP, DLL4, KCNC4, LEF1, CPT1A, UHRF2, BMP2, AKAP1, DNAJA3, B4GALT5, PKIA, KLHL18, FADS2, RAB40B, CDIN1, CYB5R4, DNAJB4, MRRF, PDS5A, PTGR3, SLC4A7, EFR3A, KIF14, RAP2A, SLC26A4, COX7B, NACC2, ZNF268, SPIRE1, STX2, VSIG10, NFIL3, CLASP2, NXPE3, SLC30A6, UBAC1, USP48, SUN1, JPH3, CLOCK, NEUROD1, SPTLC3, ATG4D, EPG5, SBNO1, GLCE, PABPC4L, ANKRD13C, CEP164, PLCB1, CDK16, APMAP, SMAD5, MLLT6, QKI, TENT2, ZNF175, MACO1, ZNF804A, TPP1, ZNF436, SLTM, EP300, STX3, PMAIP1, PLAGL1, PHF14, SVIL, ANGEL2, POLR2C, OLFM1, CCL1, PDE8A, RAD51B, CPEB1, EVA1C, ATP5MJ, CHUK, ALG13, EPHA7, WASL, SKIDA1, LYPD6, PSMD14, SLC25A32, CSPG4, UBQLN1, XPNPEP3, FAM161A, BTBD10, AMMECR1, RAB11FIP4, ITGA5, GABPB2, CNOT4, AGPAT5, ERBB3, CDK1, KLF6, MTMR1, CDKN1B, IKBKB, LTAP1, MB21D2, SYDE1, PHACTR4, HNRNPUL1, ASAP2, HCCS, MMGT1, TNF, SH2B3, POU3F2, E2F7, ULBP1, WEE1, MOSPD2, SELENOI, KDM2B, BCL7B, CDK6, LYRM7, NDUFAF6, C1GALT1, PRR15, NFAT5, SECISBP2L, ABCC5, RB1CC1, CEP170, BRD9, PPM1B, DYNC1LI2, CMTR1, ST7, ACVR1, MASTL, DYRK2, DNER, TRMT10A, CGGBP1, TTL, FERRY3, MAP3K4, NCLN, SMARCD2, KBTBD2, BICRA, TMED7-TICAM2, SMC3, HOXC8, TRIM23, ERMP1, PPARG, WNT5A, DYRK1A, ZDHHC23, DSTYK, FCF1, TGFBR1, LNPEP, RTN4, CASD1, MLLT1, RNF217, LIMK2, PDK1, PSMD2, CEP192, LRCH1, SPTY2D1, PITPNM2, LRP2BP, NAP1L1, TM7SF3, NDUFAF7, SIK1, PERP, GNB5, ADK, CPEB4, PLXNA3, SLC2A12, PDIA3, SH3BP5, NTN4, ABHD10, TSPAN14, SYBU, NEURL4, STX12, WDR6, FBXW11, ASIC1, AHDC1, DSC2, DGKH, SCYL2, TRIM45, GLUL, RORB, PARPBP, MTMR14, PDE3B, JARID2, PIK3C2A, ESD, SLC2A3, ZNF614, SNCA, DPP8, MTMR4, ELMO1, RASSF5, RBBP6, EIF4G2, GMFB, POLR3A, STX11, FAM43A, GBP3, CDH1, EMG1, PDE5A, SIX4, FLOT2, RPS6KA5, SERPINB8, COG4, ANKRD13A, RAB24, TFDP1, LYSMD2, PPP4C, CFAP97, NAA50, PAPSS2, YTHDC1, MKRN1, CIT, PHAX, BMP6, VASH2, HIF1AN, RNF111, PDE4DIP, ABCC3, HLA-A, DUSP8, OGT, RRM2B, ZBTB8A, FBXO11, H3-3A, PPARD, LAMP2, TUBGCP4, JOSD1, LMTK2, IPO7, SLC25A13, CELSR3, HUWE1, FCHO2, FRYL, ARHGEF12, MPP2, STAG1, KLHDC2, ZNF711, PEX5L, NUP133, IL17RD, SPG21, MAPK1IP1L, RNF38, TMEM54, NF1, HIRA, NACA, ZNF594, CCDC120, DDX3X, HOMER1, MYB, FAM241B, FZD6, PPARGC1A, SLC44A1, DESI2, HLA-DQB1, USP4, FAM184A, VPS26A, RHOT1, DCPH1, AGO1, SRSF11, SET, KPNA1, OXSR1, LIPA, ATRN, PAIP2, TTC32, ADAM17, KLHL5, COX8C, MGAT4A, ARID4B, RNF128, R3HCC1L, ITGB8, BLCAP, DNAJB6, CDKN2B, MOSPD1, PIP4P2, GOLT1B, PSMD9, TRAK1, CKS2, CRY1, SLC22A5, DKK3, INO80, STK38L, CNIH4, PTHLH, TAX1BP1, CAB39, OSR2, RABGEF1, LMBRD1, PIGG, FAM219B, SNAP91, HSPA4L, C3orf52, GAS1, CLEC5A, RMND5A, RBM48, TMSB10, LRRC41, RC3H1, GABPB1, RBM24, ZFP36L1, G3BP1, GGA2, GNPNAT1, BCL2L2, CENPF, ZFYVE9, LARP4B, TFRC, KDM6B, RAB14, PPP1R3D, TEAD1, SERPINE1, DCK, EGFR, SCD5, KCNH8, SIRT6, DEDD, SHTN1, EPHA4, FKBP9, NID1, TXLNA, DCUN1D4, ITPK1, RICTOR, XPO5, PAFAH1B2, TRIM4, PTPN4, MPPED2, GPRC5A, DMXL1, TALDO1, KCNA3, SCD, DCDC2, LCLAT1, PSAP, SESN2, RASSF8, UBE3C, USP37, ACSL3, NUDT12, ARFGEF1, LUM, SATB1, ARL6, MAGI3, MAPK9, ETV1, MYNN, APPL1, STK38, RALY, ANKRD29, CNTN4, CHD7, LONP2, ZNF75A, YWHAB, MIOS, NRP1, PPIA, SP3, HOXB3, NAA20, CNOT6, NRBF2, PBXIP1, FJX1, CHPT1, NCEH1, LETMD1, CLEC4D, UBE2G2, SERTAD2, PSMC3IP, GCLC, TRIM37, GLA, CRYBG3, PURB, UEVLD, HPS6, PHC3, MARK1, FANCM, PLA2G15, MFF, PRIMPOL, L2HGDH, IGDCC4, DST, CYTH3, MXD1, SNX2, CR1L, CAPZA2, GTF3A, ZMAT3, KDM5B, GPR180, CDCP1, SOS1, BOC, ZNF618, PHACTR2, NAB1, ICE2, ANKRD40, DDX6, HSPA8, OTX1, SGMS2, MBP, GPSM2, SKP1, BBX, IPO11, BCL2L13, PIGS, RBM18, MAF, MOB1B, RBL2, UBE2W, CDK13, FAM120A, AGFG1, GADD45A, PSMB2, EIF2AK3, USP2, PPP2CA, GBP1, CLDND1, ACTL6A, JAG2, PAN3, ABCD3, PTPA, BHLHE41, BECN1, CENPO, SLC31A1, PIK3R1, ABLIM1, MRTO4, UBE2A, AP1G1, TNFRSF21, TENT5A, VPS37A, LMNB1, BACH1, RUNX1T1, ATF5, PLPP3, YTHDF2, PICALM, UBN2, RBBP8, C1D, UBE2R2, CAPRIN2, TRIM2, PTPRD, PDCD6IP, ANKRD34B, MARF1, AREL1, FAM241A, WDR47, STX16, SHOC2, MAP4, CDK14, EIF4A2, RERE, CEP55, TXNIP, GPN1, FBXO33, MFSD2A, DUS4L, SON, CSF1, TSC22D2, SNAPIN, UHRF1, TMBIM1, PLEKHA7, VPS16, LYSMD1, SLC7A11, SURF6, MANEAL, USP47, PSEN1, STRN3, KLHDC10, TMEM9B, TIGD7, ZNF800, CEBPG, NECTIN1, TES, TOMM70, RIMOC1, ARL1, NIPBL, ARHGEF39, SLC24A3, MREG, PTPRA, TRPS1, KIAA1549, TIGD5, DYNLL2, SLC35E1, XPO4, PTPN14, DPY30, NT5C3A, NCK1, ERRFI1, MAP1B, SPEN, NREP, TMSB4X, ARL6IP1, CD83, PHLDB2, TNIP2, EPB41L1, LRP11, GLRX5, SPON2, RTN3, NDUFS4, DPYSL2, SMAD2, HNRNPDL, TMEM165, DPYSL5, CILK1, EEF2K, NRIP3, ELAVL2, SLAIN1, MLH1, CALD1, OTUD5, PPRC1, WDR82, PHIP, ATG16L1, KTI12, PRDM2, MMD, HSP90AA1, STX7, SEMA4C, TCIM, MAFG, RBFOX2, TCF12, NPAT, CHD1L, TSC22D1, TEX30, G3BP2, ORAI3, HEATR5A, SRPX, GPBP1, TEX2, DNAJB12, CELF2, CALM1, ARFIP1, ENTREP3, NLRX1, DGCR2, HOOK1, KAT2B, ATP13A3, LARP7, TTC38, TTK, TSPAN18, FER, EXTL3, S1PR1, SENP6, NPTN, PDE4B, CNOT6L, SPRYD7, SNRPD1, MAP7D2, KPNA4, DNM3, SNRK, ARSB, LIG3, ARSK, ETNK1, PHF20, PRRC2C, HECW2, SMG7, MITF, MAP3K13, PPIG, CDC14A, MTPAP, SMAD7, CUL4B, PGM2L1, VTI1B, UBE2D2, FOXF2, ZFHX3, PDXK, HDGF, PNMA1, DHX15, SCN8A, CCDC71, CSK, TAF9, SNX10, VPS54, TMEM43, CELF1, DYRK1B, TANC1, BAZ2B, SUMF1, PPFIBP1, E2F1, ARMC10, NUDT6, LYSMD3, DNAJC16, PITRM1, LMAN1, MPDZ, ZEB1, TBC1D8, HOXD8, TMEM50B, RHOBTB3, UAP1L1, CLTA, CHD9, SAP30BP, SGMS1, UBE2V2, SLC36A1, NPEPPS, GAREM1, ZBTB44, BTBD3, HYAL3, RALGAPB, PRKAR1A, SNAP29, SIRT5, DENND4B, DNM2, NUMB, BLOC1S1, CAT, VCF1, CASP7, TGFBR2, SP4, ATP2B4, SPIN1, UBAP2L, USP38, DDX23, CDK20, RALBP1, RLIM, CS, PLEKHB2, C5orf46, SEC22A, ZBTB43, TBC1D5, NAT14, MTMR9, COX7A2L, HLA-C, MET, RSBN1L, CREB3L2, UBA52, PPP6R1, MALSU1, CALU, MEMO1, ARRDC3, PFKFB2, SERBP1, UBE2H, FMR1, UCHL5, GDF6, GAPVD1, SYT16, DLG3, TENT5B, CHD1, PHAF1, BRCA2, DCP2, UVRAG, CSGALNACT1, TIMM50, FLRT3, USP31, PANX1, CZIB, FNDC4, DCAF7, WDR19, HLA-B, BTG3, CCNT2, MED1, RBM25, ARHGEF17, RAD51, PHF20L1, ADGRL2, LBR, CSNK1E, HSP90B1, SENP3, NKAP, IKZF1, FAM13B, BAHD1, BCL2L11, NOL4L, PTEN, TNRC6B, TAPT1, ARMCX2, DDAH1, ANKIB1, FXR1, ZNF689, PCSK6, ZNF684, MLEC, SYT1, RAB11FIP5, BACH2, DMRTA2, CD69, TPM3, SLC39A1, ZDHHC7, CCNA2, TNS3, PDE4D, ABHD17C, UQCRFS1, ZNF274, JMY, SLC67A2, SSU72, ALCAM, DECR1, C6orf62, FOXK2, DICER1, TMEM63B, PTER, CERS2, GMCL1, ZBTB35, TNRC6A, SLMAP, RB1, TAOK3, MAF1, STAT1, IRS1, CLSPN, ZNF468, USB1, LRRC47, CLCN6, TRIM59, EHBP1, CTSA, SF3A2, EPN2, AMBRA1, PYGO2, ZCCHC2, NCKIPSD, CEP350, ADO, ESR1, THAP11, TMEM170A, ANKRD52, FAM168B, ARPP19, AMD1, EPM2A, NAA15, COL4A1, SYNM, NUP43, DKK1, CKAP2, SLC2A1, MTMR10, EXOC6, CADM1, HOXD13, MAPK6, TJP1, ANXA4, IL15, NCOA3, KMT2A, STX6, CDC25B, CLCN3, PSME4, SLC35F1, TNRC6C, SHC1, USP7, UBE2D3, TWSG1, TPM1, DCAF12, SAMTOR, ZNF217, DIABLO, TMEM177, TLE1, LY75, PODXL, SLC22A23, SH3D19, GGNBP2, ANKRA2, TMED7, NRARP, KLF12, PARP14, GCH1, CUL1, TMF1, PRKAG2, MAX, MPHOSPH9, CAV2, ARGLU1, SNX16, AGTPBP1, GNS, SOX11, TGFB2, SIMC1, CFL2, HAPSTR1, DCP1A, SIRT4, RNF10, SENP5, IRF2BP2, PHTF2, AHR, ARK2N, C2orf68, KIT, OTUD4, ZNF544, ARF4, ABHD12, VOPP1, MIER1, ITSN2, NCS1, TATDN2, EPS15, CBX5, KMT2C, USP34, TIMM23, KITLG, PAG1, TRAPPC10, CHCHD3, ABHD17B, DPP9, FBXO21, BROX, KIAA2013, STAU1, SEC23A, DNMT1, PEA15, HOXA5, STAG2, CCDC6, MAFB, HYCC2, NELL2, WAPL, CLIP1, ZBTB5, NFYA, OPA1, MLLT10, HOXA3, CDK19, ARLN, HOXD10, RAB12, CPEB2, IL13RA1, PPP1R21, APBB1, NUFIP2, EZR, BRI3, ERLIN1, BIRC2, VEGFA, ADCK1, WDR20, SDCBP, EPDR1, HIVEP2, TGIF2, RNPS1, MFSD6, RNF145, RASA3, DNAJC24, USP6, SLC38A2, TRIM14, RGMA, ARSJ, ZDHHC17, C2CD5, TSG101, STYX, LSM14A, CXCL6, TOM1L1, TMEM135, ARF5, CCT6A, PDE7B, WDR59, PLAA, NAGK, KMT5B, EBF4, NUS1, AMOTL2, GPR137C, ZFYVE26, NQO1, RAF1, AP1G2, MRPS25, UHMK1

Column: 41598_2018_25451_MOESM2_ESM.xlsx-Sheet1-Unnamed_2
Caption: Supplement Table S3
Genes (2277): ARHGAP11A, RNF149, ANP32A, DSEL, LCORL, CBX3, VTA1, WSB1, CLTC, NSUN2, CELF2, ABITRAM, EPB41L4A, SOCS3, PIP4K2A, IP6K2, EML4, DYNLT3, TASOR2, RAB32, WDR26, ZNF638, ATRN, UNC13C, ZNF318, SNX1, GAREM1, SNRNP48, GALNT11, MLLT10, EDC3, SRGAP2, ZCRB1, TLL2, SPIRE1, ZFAND5, RELL1, TMEM33, CREM, MIB1, YTHDC2, MEF2A, TWF1, RAB10, MTCP1, IL21R, ID4, MDM4, SLC39A8, TTC28, RBMX, ATP1A1, ERCC4, TSPAN12, ANKS6, LIN9, GARRE1, TMCC1, ZDHHC21, PIGX, ZBTB7A, MAP3K13, YTHDC1, DDAH1, YWHAG, OSBPL3, ZC3H15, RUNX2, INTS6, NSMCE3, GMFB, GRB2, EXD2, PGM1, SP4, WDFY1, ZNF706, WDR43, JAG1, ABL1, HERPUD1, DACT1, TIMCC, ARHGAP26, PABIR1, AGO2, MKRN3, DLGAP4, RNF122, PCDH19, IAH1, ADD1, AFF1, TIGD6, VAMP3, HYCC1, ROBO2, SF3B1, IFIT5, NCK2, GREM2, QSOX2, METAP2, RAPGEF2, PSIP1, TMEM260, ZEB2, SUZ12, CHD1, TAF4B, LDLR, TMEFF1, KBTBD6, CCNK, RNF114, GNAI2, MAPKAP1, HHEX, TIMP2, CROT, TP53INP1, CCNA1, NPNT, JAG2, PRNP, RFFL, SYNCRIP, POGLUT1, NCOA2, ACP2, DNMBP, MCAT, HOXA13, CELF1, TSHZ1, PPFIA1, TMEM185B, MPC1, SPCS3, WDR82, FAM13B, AVL9, VEGFA, SYT4, ANKRD52, FRMPD4, PPP6R3, PNRC2, SMN2, RAB31, ADGRA2, ZNF680, RSAD2, BRIX1, CTDSPL2, APH1B, SLC4A7, SFRP2, PARP16, MIGA1, HIVEP1, USO1, GCLC, ASCC3, TBC1D10B, TMX3, VAV3, RALGDS, LBR, CCNE2, DBF4, PTPRM, KLHL17, USP34, HACD3, ASF1A, MAPK6, IKZF5, ANAPC10, CD164, PRRG1, NBR1, FANCI, NOL12, IFNAR2, GPR108, ACTR10, PDCD10, PDGFRB, EFNA3, DPYSL2, HNF4G, NT5E, EWSR1, SPEN, STXBP3, DCP1A, IFT38, MFAP3L, RORB, VPS35L, LACTB, RAB3GAP1, C1orf174, TLE1, FAM3C, RNF144B, TNKS2, RNF169, GFPT2, DPY19L1, SH3KBP1, SMCHD1, BRAP, REEP3, ONECUT2, HASPIN, WDR44, UBE2L3, PTP4A1, NUS1, MFSD11, ATP6V1B2, SLC35H1, GIGYF1, GAN, RAB28, PTGFRN, TGFBR2, FOXRED1, ZNF281, KLHDC10, VIM, CCM2, SIX1, TNPO3, SEC22A, SIX4, C15orf40, FRS2, TANK, DDX20, AP1AR, COPRS, DCUN1D3, HIBCH, PPP2R1B, EED, TRMT11, THOC2, AP2A1, NUP42, OLFML2B, FUNDC1, PALM2AKAP2, DNAJB11, MB21D2, BAZ1B, AHI1, MAST2, ZNF678, RASSF8, UBE2E3, SLC7A11, SMARCC2, WDR36, MYO18A, MOCS3, KIF5B, PIP4K2B, RPS6KC1, DAPP1, STAMBPL1, PDE7A, TMEM165, ELOVL5, SERPINE1, C9orf85, RAB4B, CALD1, USP37, DPY19L4, ATP6V1H, HSPD1, PCDH10, ZNF800, SCRN3, BUB1, AGO1, FAM168B, PRKAR1A, HECTD2, STAG2, VAV2, SDAD1, EDNRB, MPP7, NDUFA5, ZBTB10, DSG2, ANO4, N4BP2, PCGF6, RCBTB1, SNIP1, TEFM, ZNF544, GOLGA8A, SNX2, FIGN, RANBP9, MAGI3, NR1D2, UBE2J1, ATG5, STARD3, XPO5, SNX29, DDX46, GALNT1, IRAK1BP1, FAM217B, PEX3, PDE12, ZFAND6, RHEBL1, BLCAP, MEF2D, MOV10, DCUN1D4, YWHAZ, ZBTB40, IFT52, TOR1AIP2, RNGTT, CLEC4D, C8orf76, SMIM11, SCAF4, MBNL1, PPARGC1B, ZNF148, ITGB3, HS6ST2, NDNF, EIF2AK3, OAZ2, AZIN1, MARS2, RCOR3, UBQLN2, GLCCI1, MTPAP, MIS12, UBE2D2, FOXC1, RANBP2, SMAD1, EPC2, ANKRD26, FAM135A, TPMT, MED20, TAF12, TRAK1, SZRD1, MED28, HDAC9, CDK14, NCS1, BCL6, MMD, FAM13C, MMGT1, FUBP3, FKBP1A, LYPD6, MPHOSPH6, TRIAP1, AFG2B, ALG2, TSLIG3A, XPNPEP1, TGFBI, SOAT1, RAP2B, CCNF, SENP5, NFIB, HSD17B12, SLC9A2, TPRG1L, RASGRP3, RARB, RPA2, TBC1D15, AMMECR1L, STXBP5, UBE2E1, FAM13A, FANCM, FYTTD1, NIPSNAP3A, UBN2, RAB1A, MAFG, VPS26B, SCML2, SURF4, ATG12, FKBP3, UBXN7, CIAO2A, PLAGL2, TRIB3, FBXO45, GOLT1B, ZNF772, AGTPBP1, ENAH, NFYB, OSMR, PCM1, ACSL4, MRTFB, SOWAHC, GPR180, SNF8, SCYL2, TAF4, CACHD1, FASTKD1, ITGA5, AMER1, CSNK1A1, STRAP, MCM2, HNRNPK, DENND11, PCDHA11, SLC5A3, OTUD4, JAZF1, AP3D1, GAB1, FIP1L1, PANX1, CUL4B, RAD23B, PIP4P2, WWTR1, PDAP1, RPL23, FOXN2, CCDC43, SGK3, ASPH, RAI14, EDNRA, SGMS2, SAFB2, TVP23B, CLOCK, ELOVL7, YAF2, NAGPA, NSF, ETNK1, SLC35B4, FHDC1, BAG4, ING5, PML, PALMD, MIMS2, ARF4, SH3BP5L, QRICH1, ZYG11B, RGS2, CAPN7, REV3L, FBXL16, PSMC6, SLC6A15, NRBP1, CHMP4B, JUN, DUSP11, YY1, MAST4, MFHAS1, ZNF133, PLEKHA7, CDK17, RBM7, KMT2C, FAM219B, GFM1, PAN3, SSH2, CAPZA1, LPCAT1, SHOC2, SWAP70, PIK3C2B, TRIP12, PEG10, TTC3, TCP11L2, B3GNT5, EAF1, PPARG, FRK, ZBTB38, NAV3, BCL11A, MAN1A1, MED14, ADGRG6, RAD51AP1, SMYD2, ZKSCAN1, TULP4, ESCO2, TSEN2, FBXL3, BRD1, ADIPOR2, MBOAT1, ZFX, PLXNA1, CCNY, ACBD5, PLS3, RGPD6, KIF1A, ZBTB1, FBXO11, PFN2, YTHDF3, SOCS1, MARCKS, SGK1, ANKRD10, PAPOLA, BECN1, GAS1, AP4E1, PSD3, AKIRIN2, UQCRB, TRPS1, CEP350, PRP4K, LPGAT1, BNIP3L, KAT6A, PCNA, IFT80, GNG12, ZCCHC14, SLC38A7, ZNF367, SMAP1, SATB1, SNX16, SH3BGRL, NPAS2, MAN1A2, TRPM7, TNFSF9, FAP, MATN3, RAB15, ZDHHC17, UGDH, ADAM9, ZNF530, STS, AMMECR1, ANKEF1, COL9A3, ANKRA2, YES1, TLK1, BHLHE40, SLC25A25, BMI1, TBC1D2B, NCEH1, YPEL5, RRAGD, PRKACB, NHS, TEPSIN, URM1, ITGA6, NEFL, ZNF860, RBIS, RGL1, MTMR2, HNRNPUL2, TMC7, SUSD6, ZNF823, VKORC1L1, TCP11L1, DOCK7, TPM4, LSM14B, GTF2H1, BRWD3, SH3GLB1, SIKE1, C2CD5, H3-3B, MIA3, SNRK, ZBTB21, SKP2, NUDT8, ELL2, ATAD5, NAV1, RMND5A, STAC, BEND7, UBE2J2, KDM4C, HMGCR, ATG4A, GCNT2, LIFR, ERG, MAP3K7, TIPIN, RRM2B, PCDHAC2, GALNT10, CALU, INO80D, BEX1, TADA2B, NECAP1, HSPA1B, CPOX, SCLT1, ADRA2A, PNPT1, BCL10, DLX1, TRAPPC14, VPS13B, MTA1, NRBF2, MTF1, ZNF644, SIAH1, EXT1, EML1, MAP3K20, CAMTA1, TGDS, PARD6B, MFSD6, EXTL2, CDCA8, IL1A, FYRD1, DSN1, MYBL2, LRP6, DOLPP1, EMC2, CDCA7, MTHFD1L, KLF10, VPS33A, TMEM135, PHETA1, E2F7, DSCC1, MAFB, LRRC40, RNF44, MBD6, TEX10, HABP4, DCAF5, LSM11, NADK, TNFRSF10D, SEC62, TMEM106B, RPL27A, ARID4B, ARL8B, RAB5IF, CKAP4, SRSF2, PGAP1, CCNT2, SLC25A37, DORIP1, TET3, ZNF770, CAMK4, CNKSR3, TMEM263, PRICKLE1, NFAT5, SLC6A6, SLC30A1, ATAD1, KIF3A, ZNF197, SMARCD2, FMR1, PTCH1, TCF20, MINDY3, HOXB8, PSTPIP2, CCDC152, IDH1, LPP, ZNF451, TMEM47, NAMPT, PER2, EDIL3, RFX7, CISD1, PRKCB, SLC9A8, NDUFA12, HNRNPD, CIRBP, FBXL17, ELMOD2, PPCS, MAMDC2, HP1BP3, TIMM23, BCOR, YWHAH, CDK12, FNBP1L, FOXP4, MIS18BP1, MRPL18, DMTF1, ELL, JMJD1C, MKRN1, ACTR3B, CRACD, STK35, POLR2A, IKBIP, NEK4, DNAJC3, ARL6, FNIP2, TRAPPC10, ZKSCAN2, YIPF5, TSC1, DESI2, CPEB2, TNRC6A, ADRB2, KDM4B, PLXNA2, BCAP29, ZNF566, SPG11, MTMR12, NSD2, PLEKHA5, ATF1, IRS1, ZMPSTE24, PRPF40A, IREB2, RHEB, DSTYK, PIEZO2, CASP7, CISD2, FLCN, RHOB, PCDHA4, AURKB, VAT1, USP19, ZSCAN29, SUPT20H, ETV3, MMUT, GRPEL2, E2F3, ATG3, IQGAP2, CD151, TASOR, FZD10, ACAP2, KLF11, ACTL6A, FSAF1, AKAP11, ATL2, RAB4A, HAT1, BSN, BCL2L1, PSME3, CTTNBP2NL, ZNF264, TUBGCP3, NRXN3, OXR1, ALDH2, SAE1, TRAPPC6B, SNX9, MIPOL1, SNAI1, NR4A2, STK17B, TRIQK, SAMHD1, SRSF10, NOTCH1, TIFA, PPP1R3B, SSBP2, UBE3C, MBNL3, RAPH1, JUNB, SRSF8, TIA1, SAP30BP, STAT1, SPIN1, KCTD5, CAT, POLR1F, ELF1, MECP2, PBRM1, KMT2A, PCMTD1, RPRD1A, WAC, EHMT1, RYBP, SUN1, GNAI1, PITX1, IDNK, ARID3B, KLHL29, EDEM3, RCOR1, POLR1D, URI1, KDM6A, PIK3CD, PLEKHO2, EIF2B1, PIK3R4, TNKS, CSNK1G1, BRD3, CDH13, YBX3, EPHA7, MNT, TCIM, PPP3CB, SART3, WBP1L, VAPA, ATP5MC3, FIRRM, PRIMPOL, ZSWIM6, SLC41A2, NID1, PCLAF, MRPL35, RASD1, CEP41, TNRC6C, TAOK1, HELZ, SPAST, REXO2, RPAP2, PPP4R3A, ARHGEF2, POLR2G, IL15, TMED10, CHORDC1, PLCXD3, ATF7IP, SNAP23, OGA, ATP8A1, RUFY3, BUB3, PKNOX1, PRR14L, CD80, PCDHA13, B4GALT4, ROCK1, CHCHD7, RDH14, GRIN2A, OVOL2, MEX3B, SHTN1, ACVR1, CCDC117, RHOU, CLDN12, KDM5B, CDC42SE1, GNB4, GOLGA4, EYA2, EMP1, CDYL, UBE2I, USP15, ARHGEF3, JAK1, FAM156B, APC, MARCKSL1, SFPQ, NFE2L2, TBCEL, SOX9, BTG3, PPM1L, BCL11B, CECR2, SLAIN1, EPB41L2, ZNF175, NUCB2, RPUSD4, DENND4A, TRAM2, NLGN1, TAF2, TNFRSF11B, SLC7A5, NPM1, FNDC3B, AFF4, PDSS1, NPC2, TCF4, CYP24A1, VCP, CCDC97, KDM6B, UBA3, SH2B3, ERBIN, GID8, GOLGA1, RUFY2, KIFBP, LCP1, UBE2V2, POM121C, CRNKL1, VPS13C, PCDHA9, TMEM67, WDR1, COL15A1, SYBU, PICALM, KCTD9, PRC1, FRZB, SACS, RAP1B, STOX2, BCL9, FNDC3A, SMDT1, GALNT7, FOXD1, GPCPD1, TRIM23, USP2, CCDC174, KPNA6, PCGF3, POLR3G, CARF, DDX3X, LONRF1, SRP54, HELLS, RNF213, BLTP3A, B4GALT5, MZT1, PGBD2, CELF4, PPP2R5E, FAM131A, C3orf38, DNAJC7, PPIL4, TFB2M, SAMD4A, GUCY1B1, KBTBD8, AMOTL2, R3HDM1, SOS2, CPSF6, PDE5A, RFC3, DYNLL2, PPAT, RBAK, MICB, CPT1A, FBXO34, SECISBP2L, CPEB4, DGKD, TOMM20, VANGL1, GBE1, GTF2E2, FANCL, PPHLN1, MINPP1, EBPL, CLDND1, WDFY2, LRRFIP2, XPO1, LIN52, C4orf46, USP14, MDN1, PREPL, ELAVL2, ACTN1, DHODH, LCOR, HSPA14, LIN28B, PPM1D, MBD5, ABRACL, SRSF7, NHSL1, DHX36, FXR1, WDR33, EVI5, KCMF1, CCDC71L, TCAIM, MPHOSPH9, STAU1, ARID1A, ZNF337, UBAP1, EPHA4, FOXA1, CRKL, ITSN1, CCDC6, VPS36, GALNT2, SOX4, RTN4, BTBD1, GOT2, AP1B1, GRK5, FAM174A, NCKAP5, TTC33, IFNLR1, RLF, SGCB, USP46, NF1, TRAPPC13, CALM2, NRP1, ADRB1, PGM2, CSGALNACT1, CIT, RUNX1, ADO, LTN1, ABCC5, PTMA, HPS4, CLIP4, YTHDF2, DPY19L3, PNKD, ELOVL2, AGO3, MBLAC2, GINM1, GMEB1, POLE, CFL2, USP22, CD2AP, SCAMP1, FOXJ2, CDK19, TBPL1, DEGS1, RNF146, MYDGF, TAB2, AMOTL1, FAM133A, IRF4, ORC2, NEIL2, MRPS22, PTEN, APLP2, FBXW11, LDHA, WWP1, GDA, PSMD7, FERMT2, WDR45B, GPATCH2, CARS1, KLHL20, CCNL1, MOCS2, SETD5, OAS2, PCDHA8, ARMC7, PLPP6, CMPK1, PON2, NAA25, MFAP3, NANP, UBE2R2, HSF2, MPI, STOML1, AGPS, HOXA11, PGP, CAND1, STEAP1, ZFAND1, MET, WDR27, QKI, JADE1, PLCG1, ADGRA3, VOPP1, TNRC6B, RAVER2, TOM1L1, PDCD2L, B3GALNT2, ATP6V0A2, PLEKHM3, PGM3, ATXN7L1, SETD1B, GSKIP, JDP2, CCDC18, TRMT10C, SSR3, GPR75-ASB3, IRF2BP2, SEMA3A, TUBB3, RASAL2, CUL2, CDC5L, DGKE, RIMBP2, SMC2, CDC23, MAP3K12, BIRC6, VEGFC, MAML1, CCPG1, SSX2IP, HDGFL3, PHF20, FEZF1, KYAT1, TMEM267, ZBTB41, EXOSC3, ATP8B1, MTCL2, TSPYL4, ERI2, CNOT6, AP3S1, GBP3, GLCE, CBX1, RAD54B, KDM2B, SEC24D, SNAPIN, CBLB, KLHL24, TRO, HOOK3, AKT3, HSPA5, ZBTB6, IER2, AKIRIN1, YME1L1, QRFPR, ARHGAP17, ACTR1A, SEC23A, PHC3, LRRC8D, LCLAT1, SPTLC2, ARCN1, JADE3, KIF1B, CSK, PRMT6, LHFPL2, CEP135, DLD, LRCH2, C9orf72, SNRPD1, FBN2, CEP76, BOD1, FAM199X, MTREX, TMEM123, METTL9, PELI1, NR6A1, ARL5B, PRDM5, FOXG1, UNKL, CCND2, UFL1, ZFP36L2, KTN1, GTF2IRD1, PAX9, CPD, SFXN1, DLG5, NR3C2, TDRD7, C21orf91, RNF111, THAP12, CHSY3, SPART, CDC42, FLVCR1, THRAP3, PODXL, MYH10, DDHD2, ERLEC1, AHR, RAD23A, KREMEN1, DOCK10, ALX1, ZNF286A, C1QL1, WDR89, SLC12A5, ZSCAN22, ZBTB34, GNPDA1, EPB41L5, SLC35A5, FOXO1, OSGIN2, RASA3, EIF4G2, AVEN, H6PD, TMEM64, COPS7B, FAM91A1, TIMMDC1, CHD7, MSH2, ZNF652, GOLGA8B, ATAD2B, SLC25A36, DNAJB12, ING3, SUMO2, NSD1, TMED2, ZNF507, MED6, PUM1, PPIP5K2, WTAP, TLCD3A, STX12, MAMLD1, NCKAP1, ARRDC4, HNRNPLL, SLC30A5, PRUNE2, SHMT1, ZBTB43, SLC39A10, FRMD6, VCPKMT, CDS1, CTHRC1, RPP21, NT5C1B, NAPEPLD, BDKRB2, ANGEL2, BPTF, MBNL2, HIPK2, COL12A1, FAHD1, GCSAM, ZNG1A, DNAJC28, DCBLD2, ITM2B, REXO4, MYD88, CHAMP1, SBF1, LRP11, FAS, RIOK3, ERRFI1, PEX12, SLC25A24, TTC39B, PGCKA1, NLN, PDCD6IP, USP16, TMEM170A, BCL2L11, FNTA, TMEM87A, DNAJC24, RTN4IP1, PDIA5, SPRY2, RAPGEF6, HNRNPC, PDZRN3, B4GALT6, KIF20B, WDR3, WDFY3, RGPD5, TFAP2A, CNOT10, RCSD1, DMD, AHNAK, UGP2, FAF2, ZNF200, CCDC14, PRDM13, PRCP, ETAA1, HBS1L, RAB12, AR, ANP32B, ASXL2, HOOK1, ZFYVE26, GUF1, STRIP1, COL25A1, RLIM, PCDHA10, TRPA1, NAA35, PI4K2B, KLF5, PLIN3, EPB41, STK39, PIGA, MTHFD1, CLNS1A, CCDC32, IRS2, KIF16B, RDH5, CRCP, ERLIN1, BLOC1S6, MAP3K1, CCDC112, TTLL12, OSBPL8, COPS2, CAMKK2, USP24, DCTN4, EBAG9, LMBR1, PELO, BANP, PARPBP, NCAM1, ZNF529, SAP30, PPP1R18, ZNF614, RAI1, GNPDA2, SON, ALKBH1, BBC3, CCDC186, PCDHA5, EGLN2, GJA1, TCF7L2, SNX18, SNX30, ZMYND11, DGUOK, LARGE1, NSMCE2, RPS13, GMEB2, TBL1X, PDK1, IQSEC1, SKIC8, STX17, FAM76B, HLX, CPNE8, MRPS14, DSTN, CLCF1, PPP1R14C, IGF2R, TXNDC12, ALG6, PLEKHB2, APAF1, SRSF9, RAB23, VCAN, ENOX2, CD109, HNRNPM, ABHD18, DERA, CILK1, CHD9, PPP1R2, RNF220, SYNGR3, PLA2G12A, SP3, ARMH3, TMEM181, NREP, PTPN13, HOMER1, PDCD5, SH3PXD2A, RBM26, NDUFS5, IGF1R, CERT1, RAB8A, DSP, PHTF2, TRMT5, TLE4, GIGYF2, PM20D2, AP3M2, SMNDC1, TFAM, DOC2A, BPNT2, BCLAF1, SAMTOR, MESD, TMSB4X, ARL17A, PRDM1, OAT, WDR47, CLPX, STAG1, SLC39A11, UGT8, SERINC3, CDK8, AQR, TENT4B, CSDE1, PCDHA2, PCNT, CARD14, CPE, NEDD4L, CCNC, P4HA1, LIMCH1, MYCBP2, CNN3, ZNF649, PPP3R1, CNOT7, PHF6, DIPK1A, ZNF275, MAP4K4, RTCB, MCMBP, HOXA1, RAB11A, RSF1, WASHC5, SOCS2, MYO5A, LATS1, ACTR3, ARLN, ZBTB18, DENND5B, ZNF326, TENT5A, ATP11B, KCTD3, ATP11C, STXBP1, TXNDC5, COG2, MRPL49, PDS5B, ARID4A, PABIR3, UBE2G1, C8orf44-SGK3, KRAS, AKAP10, DDX11, JARID2, LARP1, PITPNB, INTS2, BTBD10, ESF1, CBS, TM4SF1, GPT2, HEXA, SCMH1, GM2A, PRPSAP2, BAZ1A, TMEM170B, BAZ2B, ZNF384, RALGAPB, S100PBP, DNAJC16, TMEM209, TRAF3IP2, PCMTD2, ATAD2, EXOC6, FBXL20, PTAR1, PPP3CA, ATP2B1, PHF13, UBXN4, CHMP2B, NAP1L1, ZC3H12C, SARAF, MTX3, EP300, SYPL1, MAST3, LEPR, RRN3, ACTC1, NACC2, FGD6, RBM27, MAP2K1, CENPA, POGLUT3, ADARB1, ALPK2, NUP188, PAWR, AASDHPPT, MTDH, ADAMTSL5, PPIL3, DNAJC13, CDC50A, SPAG9, CCDC34, TRERF1, TFDP1, WNK1, EFCAB14, RUBCNL, CMAS, RNASEH1, LAMA1, C11orf58, PRTG, DNMT3B, WASHC4, ZNF292, IFT74, PXYLP1, NAP1L2, DOCK4, KCNK1, CDH2, BOD1L1, JOSD1, PSMA2, STX7, FUCA1, RER1, PHF2, SLC25A12, PGGT1B, TRIM35, TENT2, SUPT4H1, RBBP6, HERC3, PSAT1, RNF135, SSH1, POLR2C, SUV39H2, RNF19A, GNG10, GPRASP2, CCDC50, CCNJL, WLS, FBXO8, IL7, CTH, DHX40, CHPT1, NARS2, ZFP1, PTGS1, IFFO2, SOX12, SLC7A6, YPEL2, ZNF624, RPRD2, ZBTB11, EPB41L4B, UBE2F, TMEM79, MTA3, RTN4R, TTC19, RNF11, LRRC42, ZNF585B, HNRNPH3, ANKRD17, KLHL28, ZBED4, TIMM17A, NR2F2, POLR3H, ARF3, BCL2, SLC22A5, CALHM5, PNMA1, CBX2, CHST2, TNIP1, BDNF, SNX27, CAMK2D, TENT5C, EEA1, ARID5B, DDIT4, RPS6KB1, JPH1, ITPR3, LHX8, ZDHHC20, DHX9, DEPDC1B, MEX3C, SLC38A2, ARHGAP32, VPS41, ZNF804A, IQCB1, CDC73, CPNE2, BTF3, NAA30, LYN, ABCD3, PEAK1, AREL1, SGO1, PAX3, NECAP2, ABTB3, PROSER1, ITSN2, TBC1D20, TUBGCP5, SLC71A1, MARVELD2, ZNF608, ZNF521, DUSP7, BRD10, UBE2K, PDE4D, LIMS1, GALNT4, EIF4G3, SDC2, HNRNPA0, ALDH3A2, SH3RF1, H3-5, ARID3A, CEP164, TRAPPC8, UBN1, GRPEL1, YEATS4, ARL13B, ARHGAP29, ALS2, TTYH3, PCDHAC1, PER3, SCYL3, FBXL14, CSAD, MICAL3, DGKZ, SRPRA, PAM, SIAH2, MAPRE1, ASB3, UBE2D1, ADSS2, SV2A, GATA6, ZSCAN12, OSTM1, KHDRBS1, ZBTB39, ARL10, ZNF711, NAP1L5, RFX6, SEC61G, HIPK1, TRMO, FAM156A, SELENOS, DRC4, TJP1, RRM2, PTBP3, KIN, SLC38A1, TOPBP1, GRB10, MAU2, EEF2K, CDC7, CIPC, SSTR2, NDEL1, SALL4, STX2, CCNG1, CYTH1, RCHY1, CBFB, NLK, EZR, ZCCHC2, TMEM70, RBM12, TMEM45A, SLTM, NTPCR, NUCKS1, ARL4A, ANOS1, STK38L, FDX1, TNFRSF10B, SMG8, NT5C3A, RMI1, TMEM9, RAPGEF4, PTPRD, XPR1, ZNG1E, FANCF, B3GNT2, PTPRK, NR3C1, PLS1, SPSB1, RNF34, ARL15, CAST, RPAIN, ATP9B, TACC1, CENPQ, MAP3K5, STX6, GTPBP4, TOMM40, EXOC4, UBE4A, TTC8, SLC33A1, WDR7, NRIP1, SDE2, ATXN1, ATP2A2, TUSC3, OTULIN, PPP1R12A, MGAT2, SLC26A11, SOCS6, SKP1, SCAF11, FHOD3, ABHD2, RUNDC3B, INCENP, MSANTD4, USP45, ACBD3, USP48, CPEB3, NFIA, SMAD2, SLF2, NOL4L, CLCC1, HTATSF1, RFX2, LPCAT2, VCL, MAT2A, LATS2, SPRYD7, PTPDC1, SEL1L3, SUCLG2, SEH1L, DENND4C, ADPRHL1, HNRNPA3, ARK2C, SPTY2D1, ARL6IP6, CDCA4, EPG5, PAAF1, STIM2, IKZF2, GDE1, ZFC3H1, ABCC10, MTF2, KLF13, KCTD7, TUT4, MGME1, BDP1, SATB2, CYRIB, CACNB4, LOC728392, FAM81A, SREK1, GATM, IER5, HIC2, SNX10, PTK7, BCL2L12, PLEKHA3, MTRR, AKAP1, DIABLO, CASP3, HECTD4, NOTCH2, BTBD7, DET1, STAMBP, CYP2U1, HERC2, HTT, CENPE, ST8SIA4, DR1, ABL2, DCUN1D5, MIGA2, BIVM, CCDC120, SLC12A6, FYCO1, PGM2L1, DIP2B, RALGPS2, TAB3, CREG1, RRP1B, RBM15B, SRFBP1, SORBS2, MTBP, TPBG, CHIC1, PCDHA3, SOX13, RCAN1, SIPA1L2, SNX8, URGCP, PPTC7, LYPLAL1, TYRO3, RCN2, PCDHA1, HMGN5, CTCF, DNAJC25-GNG10, NMI, FHIP2A, CDH11, SIRT1, KPNA3, HACE1, ELK4, PPP1R13L, FAM133B, SMARCE1, RLIG1, MRI1, RARRES1, GBP1, SIK3, NIF3L1, PKDCC, PAG1, ZNF594, DHRS1, PGAM1, KPNB1, ITPK1, ZNF551, SLC35G2, DAG1, RIC1, UBAC1, KLRG1, ABHD13, EMB, POLDIP2, LMBR1L, STYX, MIER2, SLC44A5, ZNRF1, MAF, TMCO4, ARAP2, GXYLT1, GLUD1, RORA, FSIP1, PPID, AUNIP, NCOA3, PPARGC1A, MYBL1, RND3, NEDD4, MCF2L, UBXN2A, MYL12B, TM7SF3, MKLN1, CEP120, ZNF518A, DNAJB6, RNF139, PHLPP1, PAFAH1B2, SETD7, RTKN2, SEC24A, AP1S3, SEMA6D, NMD3, NUP153, PCDHA7, SP2, DCBLD1, LYSMD1, PCGF5, DDX60L, SWT1, UST, LRRC58, WIPF1, SNTB2, ZNF100, SLC35C1, CREBBP, LARP4, PPM1B, CCDC82, NTHL1, MAP3K2, BAHD1, DPYD, ZMYND8, ZFHX3, RSBN1, MEIS2, LNPK, SEC23IP, NIPBL, PURA, PFDN4, CMTM4, SLC35F1, BABAM1, DIPK2A, KXD1, RASA1, TAC1, ALG9, ENPP4, KHNYN, GDPD1, CENPW, DONSON, TMEM87B, LYRM7, KLF9, DMXL1, ANKHD1, SOBP, RP2, SLC36A1, KRABD5, SECISBP2, ZNF597, ZNF747, SOX11, LYSMD2, KIF11, ZNF280B, PCDHA6, LAPTM4A, EMC4, MICAL2, NEGR1, ZMYM2, BACH1, CERS6, GLI2, UBE2D3, BRWD1, SCML1, PAIP1, ARMCX3, KIAA1549, MLXIP, GSK3B, SLC37A3, ZRANB2, KLHDC2, EHBP1, SLK, ERO1B, SPRTN, YWHAE, SENP8, PATL1, G3BP1, SEC61A2, C19orf12, FSTL5, RARG, DNAJC19, GID4, TUBGCP4, STX16, HDAC8, SLC6A9, PLAG1, RPS6KA2, DLX2, NUFIP2, TOMM5, ALG10, ATOSA, MYSM1, TMEM121B, PHACTR2, DYRK1A, CAPRIN2, RPIA, TTLL7, SCP2, PSMD5, SIGMAR1, TIMP3, PIBF1, STRIP2, YOD1, RGS1, ZNF746, PAIP2, KDM3A, PITPNM3, PITPNM2, PWP1, IP6K3, LIN7C, PIK3R2, GALNT3, CHD2, FLVCR2, KSR1, UFM1, FAM43A, KLF4, GNA13, PAXBP1, PITX2, PHIP, LRRC8C, LOX, UGCG, SETD3, SEMA4B, NEURL1B, RHNO1, C12orf76, TSEN15, CDC37L1, EPDR1, CFDP1, P4HA2, RGPD8, LRRC8B, DIO2, TDG, PDP2, EFR3A, ADAM19, MYO1C, NUP58, PANK1, PDCL, POLE3, MSANTD3-TMEFF1, RNF157, CEP85L, UBE2O, PXK, NAPG, OTUD6B, ZNF567, CLN8, VPS29, YBX1, VCF1, CELSR3, EEF1A1, ATG2B, CREBRF, SAMD8, ZCCHC24, TNPO1, HCFC2, MIER3, LEPROTL1, COQ10B, RAP2C, PCDHA12
